Paper: PMC12280041
Source: Rummagene, which extracts columns of genes from supplementary tables. Genes are given as human symbols even where the study used another organism, and not in the table's order.

Column: 41467_2025_61691_MOESM4_ESM.xlsx-Fig_2A-Hugo_Symbol
Genes (2257): SUPT16H, DNAH2, AHNAK, TJAP1, COL6A6, DENND1B, BRINP1, SLC44A5, ZBTB11, BOD1L1, PLCB3, ZNF93, UPF1, USH2A, ALOX5, SH3TC1, MYLK, RBM33, CBLN2, POGK, CENPF, SPATA2L, SRGAP3, VPS51, NOL6, MED14, PHF24, SETX, VANGL2, PTPRH, CABP7, ARFGEF2, LRP2, WFS1, KIF7, SPTB, DENND2B, GOLGA8K, BRPF3, CHTF18, ELOVL7, GPR157, ZG16, ELFN2, HIP1, IRS1, TMTC2, ZNF704, NIBAN2, GINS3, PARP9, MANSC1, DNAJC11, SON, SAMD9, PLXNA1, GALNT15, OXTR, NR3C2, SULT1C2, ZNF648, UBTF, HGD, RAPGEF2, TDRD7, SPARC, CBFA2T2, FREM2, SRM, UBLCP1, AKT1, BBS5, RET, VCX, OR8D1, ADCK1, NOS2, GUK1, MLLT6, NRCAM, PSMB2, CTXN2, PXDNL, MTARC2, COL3A1, CSMD2, MIMS1, PM20D1, ZNF562, QSER1, ACSL5, LEFTY2, COQ8B, TRIM74, MST1, SIPA1L1, ARSD, MBD5, ATP11A, INHA, COQ7, SIDT2, KATNAL2, SLC4A1, APBA1, ADAMTS10, SUPT20H, SERINC3, HSP90B1, VASH2, COLGALT2, COL17A1, CTNNB1, GREB1, TRAK1, NUP50, ABCD4, LTBP4, DNMT1, RPL10L, GPR173, QRICH2, ENPP1, OR1S2, RFPL1, OR5F1, CEP192, DACT2, MAMDC2, ANKS4B, AGXT, ATP1A1, KHNYN, ADGRG7, GPS1, ERC1, PRAMEF4, SIGLEC5, ERC2, IL1RAPL1, RIMBP2, RTN4RL2, CCNQ, HELZ2, TEX14, SLC6A17, PARD3, MYCBP2, PROM2, CDC42BPG, CENPE, DUSP21, ITPR2, MRPL16, PCDHB13, MEGF6, FGR, BCORL1, PLIN4, ARHGEF33, AS3MT, FSCB, TUBGCP4, C2CD4C, SEMA5A, TRAF5, SLC26A4, LRRC14B, IGFN1, ELL2, PATL1, TBCD, KCTD1, ADCY8, COL4A5, TMEM191C, CLEC18C, XAB2, ZNF610, COL9A2, PLB1, STX2, ATG3, OTUD7B, MCM10, RAP1GAP, IRX1, GRM4, MBTPS1, FLNA, ATR, GLIPR2, ADAMTS3, TEX10, NOS1AP, ATP13A2, PPP1R12C, UVSSA, INPP4A, OR6T1, KIAA1755, NF2, MROH2B, NPIPA5, SLC33A1, CDC50B, NSD1, LY75, NARS1, EPRS1, OR1B1, RNF38, KLK14, GPR20, PABPC3, ERBB4, SHANK2, TMED6, ZNF749, SHC2, GNAO1, SLC35F2, THSD7B, SETD1B, FLT1, DNAJC13, INIP, IRS2, RECK, PJA1, ABTB2, CCDC71L, KCND1, CDH10, CNGA4, SEC14L1, LNP1, ZBTB40, HIVEP2, SPRR1B, CYTH2, URB1, FBXL2, SHROOM3, CABP1, SLC23A2, ATAD3A, PCDH11X, MOGS, CERKL, MATN4, CTNS, TNFRSF10A, SNX19, DNAL1, RBFOX2, TDRD5, COL6A1, SLC35C1, DLL1, SH3YL1, LAMP3, FOXA2, NLRP9, NEBL, LAMA5, FCRL5, TFR2, ZFPM1, ECT2L, TRRAP, APOB, DNTT, AMPD2, SART3, ZNF264, BCLAF1, MMD, CRAMP1, FABP6, YPEL5, GRIPAP1, TP53, SELE, NHERF1, EML6, ORC2, KBTBD3, PAPSS2, GDF3, FCSK, AKAP9, DDX6, GALNT9, RIMS1, MYH7, AHR, REV3L, JAG2, PRKD2, MICAL2, GALNS, PRKCE, MKRN2OS, CRYBG3, CHML, ALX4, EPX, SCN1B, NARS2, FAT1, DHCR7, OXSM, GLIS3, CLK2, MICALL1, PRKCB, VCAN, SULT1C4, GTF2IRD1, RTEL1, IKZF5, IL5, INPP5A, TRIB3, SLC47A1, OR1J1, PERM1, LRIG3, GBP6, ZYG11A, CALCR, LRRN1, MMP19, PKHD1, TLR5, DVL2, FNDC3B, RASGRP4, ABCC9, CEP97, OPLAH, MAP3K11, TMEM44, IL34, TRAPPC12, PAGE2B, EPHA3, CIT, RPGRIP1L, CFTR, TSC22D4, MUC17, FNBP1, SPTBN4, ZEB2, USP9Y, ANPEP, EXOC3L4, ZNF525, PTPN13, MLLT10, MYL1, CCDC152, COL6A3, FMO1, KMT2E, SERPINA3, GPR78, PTPRJ, SCN1A, ANKRD36C, TUBB4A, MTMR2, PLA2G1B, GCDH, GOLGA4, SMYD3, JMJD1C, ATP7B, JADE1, SMG5, FBXO40, BCR, COL4A3, ZNF780B, IGSF11, AGO4, PRDM6, POMK, RUVBL2, TAF1, PLXNB3, C20orf96, OR10A5, ZDHHC9, HYDIN, SELENOO, RASSF10, HMCN1, DUS2, APCDD1, NBPF1, DHX9, MTCL2, PPP6R2, PRKCG, TMEM202, CEACAM5, YIPF6, AGFG2, CORO7, TMOD3, HERC2, PNLIP, ATP8B3, RIC3, CSGALNACT1, IFT140, GRIK3, TRUB2, MVB12B, COL2A1, CSMD3, PAX3, SDK2, PAH, MARCHF8, P2RX5, DNAH9, FOXR2, COL6A5, ARHGEF16, G6PD, NR5A1, ZGRF1, LONRF3, SPZ1, C5orf52, KCTD14, ZFTA, SYNE2, NYX, ANKS6, ARIH2, NBPF14, HSDL1, PTCH2, ZNF256, MSRA, CARNS1, SLC6A9, SLX9, PRRC2B, C1orf216, CUBN, LRFN2, RIC1, NLRP5, ZNF492, IL17RE, USP2, AHDC1, UNC13B, FZD6, MAGI3, KLLN, KMT2D, SLC16A4, MRTFB, MTNR1A, USP17L2, SSC5D, SPACA9, NLRP2, OR9A4, CNTN2, IGSF10, HCRTR1, ATP1A2, ZSWIM4, CLSTN2, ZNF142, EFEMP2, SLC9A6, GAREM1, CIAO2A, TRPC4, RPE65, ANO7, TTLL5, ESR1, BET1, ITPKB, CDK12, TBX19, ITGAX, ST18, ANO1, GPT2, GTF2H5, BTBD9, PRDM16, MAP3K15, NFE2L1, CDC5L, DNAH5, WFDC6, TRIL, TMPRSS6, CARMIL1, ATPAF1, IRAK1, INTS8, SYT3, C6orf132, IRGM, HROB, MAP10, NLRP11, TSPAN9, USO1, ADPRH, TBL3, WNK3, CLPTM1L, FIGNL1, PCDHGB5, SEC16A, SQOR, WWC3, SUGP1, FASN, RXFP2, USP32, ZNF439, SLC25A6, CHRM3, GPLD1, JAZF1, GPR63, TPPP3, MSTN, DMD, TEKT4, STMND1, CCDC88A, ADAMTS14, SALL2, DHX35, EEFSEC, PGM5, PREP, SMYD4, TRIOBP, TRPM5, OR2T11, CEP68, NCKAP5, KLHL7, INSM1, ANKRD17, TTLL4, PHLPP2, ZIC4, CRB1, KCNN2, STAT1, RNMT, DYNC1H1, TBXAS1, ARL15, POGLUT3, CCDC13, MCM2, GRK5, ZBTB3, PDPR, LGALS12, MTHFD2, VWDE, TRIM37, GCGR, PALLD, AWAT2, SOX14, TNPO2, KTI12, FBH1, AMHR2, YPEL4, PORCN, LRRIQ1, ATP7A, PCBP1, ABCA10, MAP1B, BCL11A, LRRC8D, IKBKE, NRG3, ABHD8, KDM7A, ADAMTS6, CASKIN1, OTUD4, CYBRD1, KCND3, C5, SPATS2, MPPED1, TXLNB, PRODH, ALG2, CALN1, RHOT2, PPM1F, UBE2Q2, PCDHB4, PIEZO1, MBOAT7, ABCG5, OTOG, NPC1L1, WSCD2, MGRN1, SBSN, SLC22A3, ZNF282, MYH15, GTPBP2, EBF4, RETSAT, ARMC1, SENP6, C5orf15, LGR6, PEX3, EPN1, EBLN1, GRHL3, GPR149, EPC2, CNPY4, KDELR2, CLIP2, DSE, TRPM1, KDM2B, CGNL1, TYW1, RAPGEF6, CNOT12, SMARCA4, GAPVD1, FIBP, PCDHB2, MATCAP1, SLC14A1, ZXDA, RINL, EHBP1L1, PRAMEF25, SLC26A3, ORC3, LCOR, CCSER1, CCAR2, CABIN1, RARS2, ABCA13, RIT2, CHD7, MTX2, DBF4B, GSTO1, SLC1A6, MIER2, FLOT2, NOP2, SPDYE1, RB1, CCDC80, TRPS1, KRT7, ATP2B1, NCOR2, PDE8A, PLBD2, OTOP1, RRP15, MUC5B, PTPRM, MMP15, BRD10, FER1L6, MYMK, NAA30, CARS1, ARSF, LMO7, AHI1, CREBBP, CFAP206, ACAD9, SORD, USP53, WDR86, LDLR, ERI2, LOXL4, UGT3A2, DNAJC30, SLC6A11, CYRIA, MT1B, NALCN, UNC13A, SLC4A10, ZNF766, TUSC3, ONECUT2, CASC3, NFRKB, TMCC2, CLSPN, DCDC1, DCAF8, VDR, RAPGEF3, PTPRF, POM121, SZT2, MOV10, ADAMTS13, SYT16, SIN3B, TEX15, NUMB, XRCC2, FAM194C, SLC6A19, CLEC10A, ATP2B3, IGSF9B, OTP, ZNF710, CAP2, PCDHGA11, CUX2, TNFRSF25, ZNFX1, MON1A, COL22A1, PRTG, OR6P1, HOMEZ, ZBED1, SOWAHA, CCDC146, P3H1, FAM151B, TMEM17, OTOP2, ZNF506, PSG1, GGTLC2, LRRC41, CEP290, DEPDC5, ITGB4, NF1, ADGRE3, HK3, NFKBIB, CARD11, SLC22A24, BSN, FNTB, CHD6, WDR11, SLC52A2, KIDINS220, DDX25, YIPF3, EDEM3, PANX3, IL10RB, CFAP100, SSTR5, OBSCN, ZNF316, FHL1, GOT2, PKD1L1, NHLRC1, DDX3X, FCAMR, AJAP1, C22orf31, TPO, LCN1, SIKE1, MECR, CALCB, DPM1, TRAPPC11, SLBP, WARS1, PDZRN4, ZNF622, TMTC3, DHX38, VWA3B, DOCK10, RIN3, CTTNBP2, C2CD3, BCAT2, NUP85, TCEA2, MEI1, CCDC9, SPATA31C2, MAP3K10, IL9, PAX4, PLAAT2, ADGRL4, PUM1, PPP1R3F, ARMH4, GBP1, SLC7A10, PPP2R5B, DISP3, OR4A15, TEKT1, DDX11, SLC68A1, SLC25A34, DCAF17, MED23, ANOS1, NUMA1, ARL4D, FNIP1, AP3D1, GALNT13, FKRP, USP33, ZP3, PCNX3, DOCK6, SLITRK1, SPTBN1, OSGEP, TAOK2, TXNRD3, SYNJ2, ZC3H7A, VWA8, THRB, FSTL1, FREM1, ZNF213, CNTNAP4, SBF1, WASHC1, EEF2K, ECPAS, RRM2B, RPAP2, HOXC6, TGFBR3L, GPD2, ITIH3, SIL1, PMPCA, VPS33B, RAPH1, PLA1A, SERINC1, NES, CACNA1B, ITGB6, TRPM2, PTPRN, COL4A4, VIT, DOCK5, APEH, SLC9A3, ITGAL, OR10J1, KCNC3, CMKLR2, CEP89, OAF, SACS, CDH13, SLC12A9, GALK1, LRTM3, PLCH1, DGKZ, KIAA1143, XPA, CTSE, BCL2L14, URGCP, SLC39A11, NT5C3B, TRPC6, TASOR, IRAK2, ARHGAP32, TBC1D2B, ME3, PABPC4, CFAP57, ARHGAP42, BAHCC1, TPST2, PCCA, OTOF, GBGT1, HERC3, SYTL1, RBMXL1, LSM14B, CCT3, FMNL3, NEDD4, SLC24A2, CMYA5, ENTPD6, ZW10, DPYSL2, DPP9, ZNF683, GNGT1, PPP1R3B, RPGR, MVD, RBMS1, LZTS2, OBSL1, NRXN1, HTR1E, KDM5A, CHST8, BTBD3, HTATSF1, EMSY, AACS, GAL3ST2, SH2B3, TGFBR3, CECR2, ARCN1, ERBB2, ZNF512B, FOXD4L1, PHB1, DLG2, AKAP12, PRB4, TBC1D32, GPR158, UBASH3B, BICRA, NLRC3, HNF4G, ISLR2, ASAP3, SLAIN1, DISP1, ZBTB8A, CCSER2, SAMD9L, SLC28A3, KDM3B, ARAP1, CEACAM6, IL12RB2, CACNA1A, XRCC5, ZNF672, LRRC37B, MAP2K5, HIP1R, FOXQ1, KRT76, C1QTNF7, EPPK1, OR2B11, NR1D1, PKN3, H1-7, ATP6V0A1, F5, SYK, PLEKHJ1, SPINK7, ACTN2, LMBR1L, VPS33A, CTNNA3, CYP11A1, XIRP1, MATR3, PRB2, FAM186B, SLC16A1, CCDC88B, IGFL2, OR1K1, TRIM24, SH3KBP1, ZNF410, CAMK1, CRACD, CFI, PEAR1, ANK3, TEX11, BTD, EDDM3A, SLC25A51, CDH23, CLCN1, MRE11, FGFR1, RRBP1, CPT2, SMC3, EPHA8, FN1, KANK4, MN1, RNF17, CDYL, TNNT2, TTF2, H2AC7, MAF1, ISLR, TTC12, OR13J1, SCGB3A1, SH3D19, ZSWIM1, ADIG, CGAS, TCF20, KMT2C, RASD1, ACCSL, HELLS, CLCA4, TNNI2, L3MBTL3, MTCH1, AAGAB, SCIN, SIPA1L2, SECISBP2L, ADGRB1, NUFIP1, IFT88, ZNF462, DNTTIP1, SDE2, IFT122, ELFN1, BLM, MEST, DNAJC7, FAM135B, UBA1, PLCE1, SPINT1, GPR152, SUPT6H, MAGEC1, VSIG1, CHST12, ERMARD, CEP164, DPH6, TNS2, ZNF143, USP29, NIPAL2, KRABD3, PSMD3, STRN, ZMYND11, ITPR3, EXOC8, NT5DC1, SUN3, INTS2, SEC24D, YEATS2, JAKMIP2, WDR59, TROAP, GBX2, MUC12, RABGAP1, KCTD18, TCL1B, NKTR, ABCC5, RHBDF1, DGCR2, FARP1, PPEF2, DCAF6, TRIM62, DUS4L, POLA2, ANO9, ZNF598, CAPNS1, SGCZ, ADORA2B, SIM1, DNAH11, TMEM178A, FAT4, NIPSNAP2, ADGRA1, CCDC185, ELOA, ROS1, MC1R, SPICE1, B3GNT5, PDLIM2, ANXA1, STOX2, DBX1, LIG1, NAT1, PKHD1L1, XPOT, ZBTB18, CABP2, NOS1, CHRM2, NPY5R, ODAD1, DMRT1, KCNQ1, C10orf120, ICA1, SLC11A2, PTK6, ATP2C2, GABRA6, SETDB1, LAMA2, SPEN, EFNB3, NR1D2, PDHA2, PRICKLE1, BRCA2, ZKSCAN2, ITGA11, PSG4, PGGHG, GPR180, KLF6, RNF213, OR5H1, ABCC10, VPS72, NPIPB5, KCNS2, LIN7A, MST1R, DOLK, TSKS, DNAH7, FEM1C, XPNPEP1, AGPS, PPME1, SHROOM2, CAPN15, MXRA5, NACC2, KLHL26, DGUOK, HBQ1, KIF27, SLC22A13, POFUT4, GAL3ST1, TPTE2, DDC, LRRTM1, SPEM2, APCS, HIVEP3, POLR2J3, LCTL, SLC26A11, ALDH1L1, CPD, DNAH17, PRSS1, IFNA1, CHRM1, SRCAP, RS1, ATM, MUC4, GYPE, ZDHHC8, SLC12A6, DPRX, PHRF1, CFAP95, KIF9, ATP6V0D1, TLL1, ZNF341, CLEC19A, PAQR4, TTYH3, CLMN, TNMD, CBFA2T3, FERD3L, MELK, NCKAP1, UBN2, TRIM35, F11, DIAPH1, BAZ1B, NPC2, CLDN14, TFAP2A, PCDH15, SMAP2, HDAC9, ABHD14B, KCNG3, MKI67, MAP7D1, DNA2, TRIM41, MUC16, IK, UBR1, PCDHA12, FRMPD2, LSR, ROBO2, CATSPERD, MET, SKA3, PCDH18, CERS5, NRDE2, CFAP65, HECTD3, SIPA1, SENP3, ASB2, CD53, PDE4DIP, MGAT4A, ACAD8, CRACDL, SATB1, R3HCC1L, NOTCH1, CUL7, ANKRD11, NRG2, DKK2, MAML2, PTPRS, MARCHF6, FGFR3, CLNS1A, SLFN14, KIFC2, MORC2, GNAL, TIRAP, PTPRK, ZFP69B, ADGRD1, MYO10, LHX5, MORF4L1, HRNR, EFCAB13, KIF4B, THBS2, CSMD1, DPEP2, USH1C, HERC6, LIPH, XPNPEP2, KCNT1, DMC1, ALOX12B, SPATA3, CRB2, UQCRHL, CELSR3, CCDC34, OR6X1, PARP16, DDIAS, GPRC5C, DNAH10, ADGRA2, FRMD1, NUGGC, RAD50, SLC5A6, COL19A1, AR, CNOT1, POM121C, FOXM1, IRAG1, RBP3, FXR2, CYP7A1, SH2D3A, SMCR8, LRRC31, SYNGR3, MPP4, SESTD1, SCO2, ATP2A3, POU3F4, ADCY10, UNC80, HCN2, BAIAP2, MYO16, OR2B6, OR10J5, HCN1, GGT1, TINAGL1, SPATA25, KANK2, PRAMEF1, ELAC2, ZPLD1, SH3PXD2B, ARHGAP24, HECTD4, PCID2, LMBRD1, MRGPRX3, MICU1, ATP6V0A4, PBRM1, CCDC6, ARHGAP31, CYP2C19, TYSND1, KCNQ2, TECPR2, MYO1F, GPA33, SLC36A3, NR4A3, GIMAP8, MMAB, OR2M4, ACTRT1, GALNT18, CSF1R, SLC38A4, ADAM8, TANGO2, RNF144A, NFATC4, CLPTM1, QRICH1, IQGAP1, AIFM1, DIP2C, BAMBI, SCN11A, MSH6, C2orf42, ZNF285, RHBDF2, EFCAB5, ITGA9, DOCK3, SRPK2, CYP1B1, CADPS, DYSF, KLC3, UGT2B11, ZC3H12C, ABI3BP, SPTBN5, DEGS2, TRANK1, TRIM49, PLXNA2, TSPAN16, TRIM72, ADAM21, DBP, ZFHX4, CIMAP1A, LILRB1, RHPN2, SHMT1, TTC28, NUP58, LCT, RPP38, AHNAK2, CRAT, ADPRHL1, PCDHA5, DNAH1, BCAM, SASH1, MTUS2, SBNO2, NADSYN1, CPSF4L, MAP3K6, SRRM2, IRAK1BP1, OR8K3, RTN4R, PDE3A, PDZD2, NUP214, ARHGAP33, ENTPD1, SLC6A3, AMY1C, ZNF671, COL4A2, UNC5A, CHDH, ZNF189, SURF4, PLXNA3, ZCCHC18, NGEF, MEGF11, NBPF10, LYST, C10orf90, KDM1B, IFT38, SCARF1, PRKAA2, CENPN, BCKDK, NBPF15, CHKB, VWA5B1, CAVIN2, MAB21L4, FANCD2, SLC16A8, HECA, EPHA7, CD2, TMTC4, PARVA, MRGPRG, EIF4G3, DMTF1, VSX2, RNF217, HDAC11, WNK4, TMPRSS9, ZNF260, TSEN34, RTP2, MLEC, WDR6, ELP1, HS3ST3B1, NID1, CPSF7, LRRC37A3, PRUNE2, KHDC1L, PABPN1L, GRIN3A, SNCB, HDDC3, SI, PDZRN3, PRSS3, ZNF157, PDCD11, PANK4, SLC25A10, ATE1, EHD2, MUC19, ZNF488, ILDR2, RIN1, SPEG, PIWIL3, CFAP69, FBLN1, TPM3, MDGA2, SVEP1, USP42, PPT1, CLN3, ARHGDIG, NFAT5, EPB41L3, GPR137B, FCRL3, LY9, WFDC3, TMPRSS3, DAB2IP, CEP85, MSL1, PPP1R14D, GPRASP3, DTX4, NRXN3, FRMPD3, MYO9A, RUBCNL, SAGE1, DDX60L, POP1, DPYSL4, PGD, CYP2S1, SLC12A4, PIP4P2, BARD1, ZBTB10, CREBRF, DRC7, KDM4B, FASTKD5, MAP7, HSPG2, WDR33, PKD1L2, PCNX1, HP, GALR1, NLRP1, VTI1A, GMPPA, TEKT2, GLB1, TXNIP, OR13F1, NELL1, MYO6, CFAP46, SYNE1, UTP14C, ZNF821, UPF3B, WDPCP, GCNA, ZFP92, DOP1A, PLEKHM3, TNS3, THOC6, HEATR5B, CFAP418, TENM4, PPP4R3A, PIP5K1A, ANO3, GGTLC1, CIB4, IRAK4, CLEC18B, HPS6, ABCA6, DLC1, TIMELESS, ADARB2, BTBD10, TGFB3, KLKB1, LRBA, MYH11, SRSF12, LAMA3, CLPB, FLT4, KRT2, EXOSC1, PDE4B, RYR2, LIPE, LUC7L2, GALNT5, TAF2, NUP133, FCRL1, KSR2, PI4KA, ARMC3, PSPC1, TNFRSF12A, SH3GLB1, PARVG, FOXO1, BIRC6, ANGPTL1, USP6, C10orf71, IL1RAP, KIF13A, LONP1, HNRNPUL1, CNKSR1, PRPH2, TYRO3, TMEM38B, LILRB2, PMS1, XPO5, FZD5, SUPT20HL2, SLC39A5, LRRC39, MTMR4, CACNA1C, NBPF9, PISD, ZSWIM8, CHRD, POMGNT1, MRPS26, EMP3, ADH1B, ADAMTSL1, ADGRB2, EBF3, GIGYF2, PTGDR2, NAV1, GRID2, ZSWIM5, VPS13B, KIF26A, HEY2, DDX19A, RPGRIP1, TMC2, HAL, ATP10D, NDRG1, TRAPPC9, FOLH1, RYR3, STXBP6, DGKB, NUDT16L1, DRC12, CILP, SEC23B, CRTC3, FMOD, LZTR1, LRRC74B, RPS3, DDX19B, DYM, DHX57, ITGA2B, ANKRD30A, PCDHGB1, CD163L1, MYO1H, C2CD4A, BMP5, ADRB1, PRDM10, CYP27C1, PPM1H, NOX4, TECTA, LRCH4, GYG1, ATP2A2, IQSEC2, SHMT2, MDN1, ABCD1, HRH2, PLA2G4B, DOCK4, GRAMD1B, TGM3, NUP93, PRR27, NBPF11, ADAMTS2, DLG3, ALOX15, MPI, TSPAN3, CDH9, ZNF326, LPA, AFAP1L2, ARHGEF12, DHX37, F2, INTS1, UBR2, CIDEA, CBLL2, SPATA13, PSG6, PDP1, GARIN3, RREB1, EFCAB6, TPR, RNASE2, TLN1, SDR9C7, RANBP2, TMEM8B, NCAPD3, FBN2, ZSCAN29, HOOK2, DMGDH, ZNF414, PFKL, ZNF804A, ZNF479, ASS1, KIAA1549L, MYH13, IMPG1, TEX2, ING2, DENND4B, NIBAN3, DNAH3, NT5C1B, EPHA10, PRPF40B, MFAP3, POLR1A, DEPDC1, FCGBP, SSH2, FKBP5, SLC6A4, PLEC, IL36R, SUSD2, SLC25A4, SLC9A2, OR10A4, TXLNG, ARHGAP5, TTN, TNPO1, KLK10, SERPINA5, SEC31A, GREB1L, NHSL2, PLET1, ODF2, TBC1D12, SOX13, OR2L13, LILRB5, SSH1, SLC5A2, RYR1, SCUBE1, MINK1, PNMA8B, SECISBP2, ARHGEF28, KLK6, KRTAP9-9, APMAP, PRKAB1, ARHGAP39, DNAAF11, CACNA1H, WNT7A, EYS, MMUT, ARHGEF10L, SEMA3D, CYSRT1, FIBCD1, REPS2, AFF1, COL5A3, NDC1, ZC3H13, DDX51, CCDC15, CD164, AXIN2, KLHL20, CCDC125, SALL1, NUDC, PANX2, OR2Z1, GRM5, NBPF12, DSP, JUP, MACROH2A2, CACNA1D, CYP4F22, LRRC30, TJP3, KRTAP16-1, NCK1, MIER1, DAB1, HR, KIF20B, ZZEF1, SCGB3A2, LAMB4, CTBS, ART5, BCO1, GPR161, PAPLN, CSTA, TNRC18, CHRNA4, IMMT, LRRC61, ZNF609, PLAAT4, VWF, ACE, SV2B, PDGFRA, FAM161A, KLK15, DENND2A, APOE, MICAL3, KIF2C, ZNF676, CNEP1R1, PRAG1, MGLL, MACF1, SNTG1, UNC5C, CHI3L2, EEF1AKMT1, KIF1A, BAIAP3, GTF3C1, TNNI3, ADCK5, TRIM68, NOTCH3, ZNF496, KRT1, ATP13A1, GPR179, ITPRIPL2, ALS2, MTTP, GLT1D1, NOLC1, HIPK1, NAV2, TEK, CASP5, CRISP1, DMXL2, GIT1, TP53I11, FBLN5, TESK2, ADCY5, TTLL10, SHANK1, RABL6, FSD2, DCAF15, FRMD6, SLC35G6, OGDHL, BLTP1, PDS5B, DHX40, CLN8, PLIN5, APAF1, STXBP3, AGRN, SCNN1D, PRKD3, CHRNB1, CYP8B1, P2RY11, PXDN, GPR101, SPMIP4, KRT4, POLD1, MAST2, DSC2, GALNT8, OR10T2, IL17RA, BLTP3A, BRAP, OPCML, UQCRC1, RNF122, PADI2, SCAF1, DHX32, ACSS1, C1orf50, CYFIP2, DGKA, SNCAIP, IL1RAPL2, CCR8, LARS1, GRID1, ZNF778, GABRA5, FER1L5, PTK2B, ELK4, ZNF534, GDPD3, AP1G1, NCKAP5L, SLC8A2, MUC6, EXD3, CIMIP2C, RAB40A, YIF1B, ADGRA3, IGFBPL1, NTN1, NFIB, FANCM, CC2D1A, ZNF317, SCARA3, ANKRD13D, FERMT1, NEFH, ABCB5, GABRB3, NOTCH2, PIGA, ATP5F1C, PLPP4, CD1A, PEPD, PNO1, EFR3B, PQBP1, ARFGEF3, ENTREP1, CYP2F1, OR10H4, RTF1, ZC3H4, TCTN2, POLG, KIF18B, TPCN2, OR4K15, ADCY9, SLC15A3, OR10H1, ACACB, HDHD3, TRMU, ERF, SLC28A1, TOP2A, LAMB1, CYP39A1, SLC35E2B, ARVCF, SIGLEC15, LRP1B, ZNF445, IAH1, PHF3, SLC14A2, MEPE, OXCT2, COL28A1, PKMYT1, TRIM32, CLTC, RGPD4, CALML6, MAD2L1BP, IGF2R, DNTTIP2, DRG1, ADGRV1, MSH3, MYT1L, PCLO, UBALD1, VCP, RFX6, SFI1, CTSG, NPNT, SEZ6L, ZNG1B, MCF2L, ZNF57, ATPAF2, VCL, NUTM2G, MGAM, MTOR, SPAST, ZNF148, IGSF9, RFT1, GABRB2, WNK1, AHCYL2, GPRC5A, SNED1, PRMT2IP, CHAF1B, TIGAR, SYT4, CTCFL, MYOZ1, CNOT2, CKM, BMPR2, APBB2, AGBL4, PSMB1, ASMTL, ALPP, GTPBP3, FGFR4, PTPRB, ERAP1, SORCS2, SEMA3A, TTC39C, LFNG, TMEM63B, BECN1, USP19, APC, EVC2, STXBP5L, ZP1, CCDC141, LRRC45, TUBGCP3, GRB2, AADAC, DOCK9, TM6SF1, OPRK1, HMGXB4, CALML4, B3GALT6, ENPP5, SNX2, TSPAN33, CACNA1E, PKN2, PFKM, AMN, NEB, PPP5C, ZNF668, GLIS1, ZDHHC11, TCF24, RSRC2, PTCHD4, TAS2R39, TTC21A, TMC7, PRDM8, TFB2M, TRABD2A, FBXW7, TEP1, CDK14, SNTG2, XRRA1, IL7R, HEATR3, MEFV, CSN1S1, PLPP1, RIOX2, S1PR2, DDB1, OCA2, TSSK1B, IDO2, FSIP2, SPOCK2, CAMK2A, CDAN1, FRG1, SETD2, ZGPAT, HSPA4L, GRK7, RELB, ERCC5, C7, FLG, ZNF302, NKX2-8, DCAF5, TENM2, RGS6, ZSCAN9, HTR2C, ADGRL1, LARP4B, EDRF1, FLT3, CACNA1G, OR51A4, AFF3, FEZ1, BAP1, PPP1R37, PLEKHG5, SREBF1, DNAH8, CTU1, SLX4, C3, CNGA1, ATP6V1H, TTC22, BORCS8-MEF2B, CD248, PASK, DLG5, ADCY4, ODC1, TNK1, ZBTB4, ZMYM1, BICRAL, ADAMTS1, AEBP1, SLC22A6, DMBT1, ARHGEF18, TRPC4AP, AP2M1, DSC1, KAT8, GRM3, PLD2, TXNDC12, RPRM, SYNJ1, MYBPC2, ETV1, SLC4A11, CPNE1, BNC2, SERPINE1, TRIM16, ATP13A4, STAB1, MECOM, SHCBP1L, LEMD3, MAGEA4, NOP9, ROBO1, ZNF318, CYP2C9, VPS8, GPAT2, FAM184B, PHC2, ADAM11, SACK1H, PLCL1, KIF17, TRIM5, FSCN3, CFAP74, EVA1B, WNT2, RDH11, RNF6, CFAP45, BPIFA2, KCNQ3, CAMSAP2, ITM2A, SP3, FHAD1, SLC6A18, EML2, ADAM29, WFIKKN2
